Paper: PMC3183436
Gene lists read by software from the paper's tables and supplementary files (Rummagene). Names were converted to human gene symbols, whatever the organism studied; row order is not kept.

Column: v1.xml-Table_1-Closest_human_gene
Genes (41): ATP6V0A1, AGO4, RUSC2, MTA1, KIF1B, SPHK1, NEUROD1, SYNJ1, DAB2, CELF3, STON2, ATP1B1, SH3GL3, TPH2, NDUFS2, CHAT, UQCRFS1, RCOR3, NCAM1, WNT5B, PTPRD, SDK1, KIFAP3, DGKQ, UBE2N, SEC22B, SMAD6, STOM, XPOT, MAPK8IP2, PCLO, PAK3, MAPRE1, NUP210, NHERF2, SDC2, GAD1, RIC3, PPP2R5E, NRCAM, SLC18A3

Column: v1.xml-Table_2-Closest_human_gene
Genes (8): KCNE2, PSD4, SPON1, HDAC1, KANK1, PXDN, ROBO2, SLIT1

Column: v1.xml-Table_3-Closest_human_gene
Genes (21): KIF15, HS2ST1, ANK1, FLT1, WASL, STAB2, CHRNA7, NFIX, NAV2, SPNS1, TSSK2, MELK, TRIO, DDR2, ULK2, VANGL1, SCOC, DPYSL3, SPAG9, RACK1, ABLIM1
